Paper: PMC9393755
Gene lists read by software from the paper's tables and supplementary files (Rummagene). Names were converted to human gene symbols, whatever the organism studied; row order is not kept.

Column: Table4.XLSX-DEGs-Symbol
Caption: Click here for additional data file
Genes (180): ABHD11 ACD ADAP1 ADAT1 AGR2 AHNAK AHNAK2 ANAPC16 ANKRD50 APBB2 ARHGEF16 ARL14EP ARL15 ARRDC3 ATF7IP BAIAP2L2 BCOR BRPF3 BTG1 CALM2 CAMK2D CASP6 CBLL1 CBX6 CCDC82 CCNL1 CELF1 CFLAR CHD1L CHPF CLDN1 CLSPN CNOT4 CTDSPL CUX1 DENND6A DEPTOR DMTF1 DNAJC14 DNMBP DUSP3 E2F3 ECH1 EEIG2 EIF5 ELF5 ELL2 EMP3 EP300 ERRFI1 EYA3 EZH2 FA2H FAM53B FBXL5 FBXO28 FBXO34 FKBP5 FOXA1 FTL GADD45A GADD45B GET4 GNAQ GOLPH3 GOPC GPC1 GPRC5A GRHL2 GRIN2D GRWD1 HEG1 HES1 HMGCS1 HNRNPA3 HSDL1 HSPA2 IGFBPL1 IL20 IRX2 JADE2 JAG1 JRKL KIAA0232 KIAA1549 KIFC2 KLF10 KLF3 KRCC1 LMBR1 LURAP1L LZIC M6PR MAML2 MTMR4 MYLIP NAA60 NAP1L1 NCOA2 NCOA3 NCOA5 NCOR2 NEK6 NKD2 NNT NUAK2 NUBP1 NXN PARD6A PCCB PCDHA12 PDGFB PDHB PDS5B PHLDA1 PITPNM1 PLAUR POLR3E PPP1R37 PRKAB2 PSMB4 PTPRF PXN RAB28 RASA3 RBM22 RFX5 RHBDF1 RIOK1 RNASEH2C S100A11 SALL4 SERTAD2 SFR1 SH3PXD2A SLC12A9 SLC39A14 SLC7A6 SLMAP SMAD6 SMS SMTN SNRPB SPAG9 STK11IP STK17A SULF2 SVIL SYS1 TANGO6 TBC1D23 TGIF1 TIMM13 TMEM170A TPD52L1 TPM1 TPM3 TRAK1 TRIB1 TSC22D1 TSC22D3 TSEN54 TTC3 TTC31 TUFT1 UBE2R2 UBE2T UBL3 UGCG VAT1 VGLL4 WDFY2 WDR81 WNT7B YEATS2 YKT6 ZFTRAF1 ZNF274 ZNF616 ZNRF1

Column: Table6.XLSX-Sheet1-Supplementary_Table_S6_Pearson_s_correlation_coefficient_of_identified_DEGs_associated_with_differential_EPIs_using_TCGA-BRCA_dataset_Dox
Caption: Click here for additional data file
Genes (46): BRPF3 CELF1 CFLAR DMTF1 E2F3 EMP3 EP300 EYA3 EZH2 FBXL5 FOXA1 FTL GET4 GPC1 HEG1 JRKL KIAA0232 KIFC2 KLF3 LZIC MAML2 NCOA2 NXN PARD6A PDS5B PLAUR PRKAB2 PSMB4 PUS3 RHBDF1 RIOK1 RNASEH2C S100A11 SH3PXD2A SLC12A9 SLMAP SMTN SNRPB TANGO6 TIMM13 TSEN54 UBL3 UGCG YEATS2 ZFTRAF1 ZNRF1

Column: Table6.XLSX-Sheet1-Unnamed_1
Caption: Click here for additional data file
Genes (39): ACD ADAT1 AGR2 AHNAK APBB2 ARL15 ATF7IP BRPF3 CCDC82 CCNL1 CELF1 CHD1L CHPF CLSPN DENND6A DNAJC14 E2F3 ECH1 EMP3 EP300 EYA3 FBXL5 FOXA1 GET4 GRHL2 GRWD1 HEG1 JRKL KIAA0232 KLF3 NAA60 NXN PDS5B PSMB4 RNASEH2C SLC12A9 SNRPB TIMM13 ZFTRAF1
